Gene lists read by software from the paper's tables and supplementary files (Rummagene). Names were converted to human gene symbols, whatever the organism studied; row order is not kept.

Genes (2414): AACS, AAMP, AARS1, AARSD1, ABCA1, ABCA4, ABCB11, ABCB7, ABCC1, ABCD4, ABCF3, ABCG5, ABHD6, ABR, ABRAXAS1, ABTB1, ACAA1, ACACA, ACACB, ACAD11, ACADS, ACAP2, ACAT1, ACBD4, ACCS, ACO1, ACOT13, ACOT7, ACOT8, ACOT9, ACRV1, ACSL3, ACSL5, ACSS1, ACTC1, ACTL6A, ACTR6, ACVR1, ACYP1, ADA, ADAMTS1, ADAMTS12, ADAMTS9, ADCY6, ADCY7, ADCY9, ADCYAP1, ADGRE5, ADGRG1, ADGRL3, ADHFE1, ADI1, ADORA2B, ADPRM, ADRM1, AFAP1L2, AFG2B, AGO3, AGPAT5, AIDA, AIFM1, AIMP1, AIMP2, AK3, AK6, AKAP6, AKR1A1, ALAD, ALAS1, ALDH1A1, ALDH3A2, ALDH5A1, ALG14, ALG2, ALG6, ALG8, ALKBH3, AMIGO2, AMN1, AMT, ANAPC10, ANAPC11, ANAPC13, ANAPC5, ANK3, ANKRA2, ANKRD1, ANKRD16, ANKRD27, ANKRD39, ANKRD46, ANKRD50, ANO5, ANXA11, ANXA2, AP1AR, AP1B1, AP1M2, AP1S1, AP5S1, APBA1, APBA3, APBB1IP, APIP, APLF, APOBEC2, APOO, AQP11, AQR, ARCN1, ARF4, ARFGAP1, ARFGAP2, ARFGAP3, ARFIP1, ARFIP2, ARHGAP1, ARHGAP24, ARHGAP26, ARHGEF12, ARHGEF16, ARHGEF2, ARHGEF28, ARHGEF37, ARHGEF39, ARHGEF4, ARIH2, ARL14EPL, ARL15, ARL2BP, ARL4D, ARL8B, ARPC1B, ARPC3, ARPC4, ARRDC1, ARRDC4, ARSB, AS3MT, ASAH1, ASAP3, ASL, ASNS, ASPSCR1, ASZ1, ATF3, ATF7IP, ATF7IP2, ATG12, ATG3, ATG4C, ATG4D, ATG7, ATIC, ATL3, ATOSB, ATOX1, ATP10D, ATP1B3, ATP23, ATP2B1, ATP5F1A, ATP5F1B, ATP5MC1, ATP5MC2, ATP6V0A1, ATP6V0C, ATP6V1C1, ATP6V1C2, ATP6V1D, ATP9B, ATXN3, ATXN7L1, ATXN7L3, AXIN1, AZIN2, B3GALNT2, B4GALT3, B4GALT6, BACE2, BAHD1, BAMBI, BANP, BARHL2, BBS2, BBS5, BBS7, BCAR1, BCAR3, BCAT1, BCKDHB, BCKDK, BCL10, BCL2L12, BCL6B, BCL7C, BDH1, BDNF, BEND4, BET1, BFAR, BHMT, BICDL2, BID, BIVM, BLOC1S1, BLOC1S5, BLOC1S6, BLZF1, BMAL1, BMP4, BMPR1A, BMPR1B, BMS1, BNIP3, BORA, BORCS5, BPHL, BRDT, BRF2, BRI3, BRIX1, BROX, BRWD1, BSDC1, BTBD1, BTBD9, BTD, BTG1, BTG3, BTRC, BUB1B, BUD13, C1D, C1GALT1, C2CD5, C5, C8B, CA6, CAB39, CACNA1D, CACNA1E, CAD, CADPS, CALB2, CALCOCO2, CAMKK2, CAND1, CAPN14, CAPN7, CAPNS1, CAPRIN1, CAPZB, CARD14, CARD19, CARS2, CASC3, CASP2, CASP6, CAST, CAT, CBLB, CBR1, CBR4, CBX1, CBX3, CC2D1A, CCAR1, CCAR2, CCDC126, CCDC172, CCDC28B, CCDC50, CCDC85A, CCDC86, CCDC91, CCDC93, CCNB1IP1, CCNC, CCNE1, CCNH, CCNL1, CCNL2, CCR8, CCS, CCSER1, CCT4, CCZ1, CD247, CD320, CD3E, CD3G, CD52, CD59, CD63, CDA, CDC42BPG, CDC42EP4, CDC7, CDCA7, CDH3, CDH7, CDIP1, CDK1, CDK14, CDK16, CDK20, CDK5, CDK5RAP1, CDK5RAP2, CDK7, CDKAL1, CDKL1, CDKN1A, CDKN1B, CDKN2AIP, CDKN2C, CDV3, CDX1, CDX2, CDYL, CELF2, CENPH, CENPO, CEP120, CEP135, CEP41, CEP44, CEP57L1, CEPT1, CERS2, CERS3, CERT1, CETN3, CFAP43, CFAP97, CHAC1, CHCHD6, CHD1, CHD6, CHD8, CHD9, CHEK1, CHGA, CHM, CHMP2B, CHMP3, CHMP4B, CHMP7, CHPF, CHPF2, CHRNA7, CIAO2B, CIBAR1, CIDEA, CIRBP, CISD2, CITED2, CKAP5, CKMT2, CLASP2, CLCC1, CLCN3, CLCN4, CLDN10, CLDN11, CLGN, CLHC1, CLIP1, CLK1, CLN5, CLN8, CLSTN3, CLVS2, CMBL, CMC2, CMKLR2, CMPK1, CMTM4, CMTM7, CMTM8, CMTR1, CMYA5, CNDP1, CNEP1R1, CNGA3, CNKSR1, CNKSR3, CNN2, CNOT10, CNPPD1, CNST, COG2, COL1A1, COLEC12, COMMD2, COMMD6, COMMD7, COP1, COPB2, COPRS, COPS5, COPS6, COQ2, COQ3, COQ7, COQ8A, CORO6, COTL1, COX10, COX19, COX20, COX7A1, CPA1, CPB2, CPE, CPN1, CPNE1, CPNE3, CPNE8, CPOX, CPQ, CPSF4, CPSF6, CPTP, CREB1, CREB3L2, CREB5, CREM, CRHBP, CRIM1, CRLS1, CROT, CRY1, CRYBG2, CRYM, CRYZL1, CSK, CSKMT, CSNK1A1, CSNK1E, CSNK2A2, CSPG5, CSRNP2, CSTB, CSTF2, CSTF2T, CTCFL, CTDSPL, CTDSPL2, CTNNA2, CTNNA3, CTNS, CTPS1, CTU1, CUTC, CUX2, CXADR, CXCL3, CXXC1, CYB561A3, CYBRD1, CYCS, CYSTM1, DAG1, DAPK1, DAPL1, DARS1, DBN1, DBT, DCAF8, DCK, DCLRE1C, DCPH1, DCTN1, DCTN3, DCTN5, DDA1, DDB2, DDC, DDHD1, DDIT4, DDRGK1, DDX17, DDX28, DDX3Y, DDX4, DDX6, DECR1, DEF6, DEF8, DENND10, DENND1A, DENND2B, DENND2C, DENND4A, DEPDC7, DEPTOR, DESI2, DEUP1, DGCR8, DGKA, DGKB, DGUOK, DHRS4, DHX16, DHX32, DHX35, DHX36, DHX9, DIABLO, DIAPH2, DICER1, DIP2B, DIS3L, DIS3L2, DISP3, DLD, DLG3, DLST, DMAP1, DNA2, DNAAF11, DNAI7, DNAJA4, DNAJB2, DNAJB4, DNAJB9, DNAJC10, DNAJC11, DNAJC12, DNAJC15, DNAJC18, DNAJC21, DNAJC7, DNAL4, DNASE1, DNM3, DNMBP, DNMT3A, DNMT3B, DNTTIP1, DOCK10, DOLK, DONSON, DPCD, DPH2, DPH5, DPM2, DPP10, DPP3, DPP4, DPP6, DPP8, DPPA2, DPPA4, DPYSL2, DRC10, DRC2, DRC7, DRG1, DSC3, DSCC1, DSP, DSTYK, DTD1, DTNB, DTNBP1, DTWD1, DTWD2, DTX1, DTX2, DUSP1, DUSP11, DUSP4, DUSP5, DVL1, DYM, DYNC1I1, DYNC2I2, DYNC2LI1, DYRK1B, DYRK3, EBF1, EBPL, ECD, ECE2, ECHS1, ECI2, EDF1, EED, EEF1AKMT3, EEF2KMT, EEPD1, EFCAB7, EFEMP1, EFHB, EFNB1, EFR3A, EFTUD2, EGR4, EHD4, EHMT1, EIF1AD, EIF2A, EIF2B1, EIF2B2, EIF2B3, EIF2S1, EIF3D, EIF3G, EIF4E3, EIF4EBP2, EIF6, ELK3, ELK4, ELL, ELMOD1, ELMOD2, ELN, ELOB, ELP4, EMC10, EMC6, EMC7, EMC8, EMG1, EMILIN2, EML5, ENDOV, ENHO, ENKD1, ENO1, ENTR1, EOGT, EPB41L3, EPB41L4A, EPC1, EPN2, EPS15L1, ERC1, ERCC4, ERCC5, ERCC8, ERICH1, ERLIN1, ERLIN2, ERP44, ESPL1, ETFA, ETFDH, ETFRF1, ETS1, ETV1, ETV5, ETV6, EVI5L, EWSR1, EXOC1, EXOC3L1, EXOC6, EXOG, EXOSC1, EXOSC4, EXOSC6, EXOSC8, EXOSC9, EXTL3, F11R, F2R, F3, FAAP24, FAF2, FAM13A, FAM216A, FAM228B, FAM234A, FAM76A, FAM76B, FAM81B, FAM89A, FAM89B, FAN1, FANCG, FANCI, FANCM, FAR1, FARP1, FARS2, FARSA, FASTKD3, FAT1, FAT2, FBF1, FBH1, FBLN5, FBN1, FBXL12, FBXL14, FBXO10, FBXO11, FBXO15, FBXO21, FBXO22, FBXO3, FBXO38, FBXO48, FCF1, FDPS, FECH, FEM1A, FEN1, FERMT1, FERMT3, FEZ1, FGF16, FGFR1OP2, FGFR2, FGR, FH, FHIT, FKBP3, FKBP7, FLAD1, FLNB, FLOT1, FNDC3A, FNTB, FOLR1, FOSL1, FOXN1, FRA10AC1, FREM1, FRMD3, FRMD5, FRS3, FRZB, FTH1, FUBP3, FUT8, FXN, FXR2, FXYD6, FZD3, G2E3, G3BP2, GAB1, GABARAPL1, GABPA, GABPB1, GABPB2, GABRG1, GABRG2, GAD1, GADD45B, GADD45GIP1, GALK2, GALNT1, GALNT13, GALNT2, GAN, GART, GAS7, GATA2, GATB, GCAT, GCC1, GCDH, GCHFR, GCLC, GCNT1, GCNT3, GET4, GFER, GFI1, GFI1B, GFM2, GFPT2, GFRA3, GHDC, GIGYF1, GJA4, GJB4, GJD2, GLCE, GLDC, GLIPR2, GLOD4, GLRX2, GLS2, GLT8D1, GMCL1, GMIP, GMPPA, GMPR, GMPS, GNA11, GNA14, GNAI1, GNB5, GNG12, GNG4, GNPDA2, GNPNAT1, GOLGA7B, GOLIM4, GOLM1, GOPC, GPALPP1, GPATCH1, GPATCH2, GPC5, GPD1L, GPN3, GPR158, GPR179, GPR39, GPR84, GPRC5D, GPS2, GPX8, GRAMD1A, GRAP2, GRB7, GRHPR, GRK2, GRK3, GRM1, GSDMC, GSDME, GSTA2, GSTA4, GTF2A1L, GTF2E1, GTF2H1, GTF2H3, GTF2I, GTF3C1, GTSE1, GUCY2C, H1-0, H2AC25, H2AC6, H2BC5, HACD2, HACD3, HACE1, HACL1, HAGH, HARBI1, HARS1, HAT1, HAUS4, HAX1, HDDC3, HDGF, HDHD2, HDHD5, HEATR4, HEATR6, HECTD2, HERC3, HESX1, HEXA, HEXIM1, HEY2, HHEX, HIBADH, HID1, HIKESHI, HILPDA, HINFP, HINT1, HIP1, HIPK3, HIRIP3, HK1, HKDC1, HLF, HMBOX1, HMG20A, HMG20B, HMMR, HNF1B, HNRNPAB, HORMAD1, HOXB7, HPS1, HPS3, HPS5, HSF2BP, HSPA1A, HSPA1L, HSPA2, HSPB1, HSPBAP1, HSPD1, HTATIP2, HTRA2, HUWE1, HVCN1, HYKK, HYOU1, IAH1, IBSP, ICA1, ICE2, IDE, IDI1, IER2, IFIT3, IFNGR1, IFT25, IFT43, IFT52, IFT54, IFT81, IFT88, IGFBP3, IGFLR1, IHO1, IL17RB, IL18, IL1R1, IL1R2, IL2RA, IL2RG, ILDR1, ILDR2, IMP3, IMPA1, IMPA2, IMPACT, IMPDH1, ING1, ING2, INIP, INPP1, INPP5K, INSIG1, INTS12, INTS14, IP6K1, IP6K2, IPMK, IPO7, IQCC, IQSEC1, IRAG1, IRAK2, IRF6, ISG20L2, ISY1, ITFG1, ITGA2, ITGA2B, ITGA4, ITGA6, ITGB1, ITGB4, ITM2B, ITPA, ITPR1, ITPRID2, ITPRIP, IVD, JAG1, JAK1, JAM2, JMJD1C, JMJD6, JUN, JUP, KANSL2, KATNAL1, KATNBL1, KCNA5, KCNE1, KCNH1, KCNH5, KCNJ3, KCNK1, KCNK5, KCNMA1, KCNN4, KCTD20, KCTD3, KHDC4, KIAA2012, KIF15, KIF3B, KIF4A, KIFAP3, KIN, KIZ, KLF10, KLF3, KLF5, KLHDC1, KLHDC10, KLHDC2, KLHDC9, KLHL20, KLHL24, KLHL27, KLHL42, KLK5, KMT5A, KPNB1, KRAS, KRR1, KRTCAP3, KTI12, KYAT1, LACC1, LAMC1, LAMP1, LAMTOR2, LAMTOR5, LARP4, LARP4B, LARS1, LAS1L, LATS1, LBH, LCP1, LCT, LDAF1, LDHC, LDLR, LEAP2, LEF1, LENG8, LEPROT, LEPROTL1, LETM1, LETMD1, LGALS3, LHFPL4, LHX2, LHX4, LIAS, LIG3, LIG4, LIMK2, LIN28A, LIN7B, LIPE, LIPT2, LIX1, LIX1L, LMO1, LMO2, LMO3, LMOD3, LMX1A, LNX1, LPCAT4, LPGAT1, LRATD2, LRCH4, LRIG2, LRIG3, LRP10, LRR1, LRRC1, LRRC40, LRRC45, LRRC59, LRRC8C, LRRC8E, LRRFIP1, LRRIQ4, LRRTM1, LRRTM2, LRSAM1, LSM12, LSM8, LSS, LTA4H, LTBR, LUC7L, LUZP2, LXN, LYPLAL1, LYRM7, LYRM9, LYSMD3, LYSMD4, LZTFL1, MAB21L1, MACF1, MACROD1, MACROD2, MAD1L1, MADD, MAGOHB, MAK, MALSU1, MAN1A1, MAN2A1, MANBA, MANBAL, MANF, MAP1B, MAP2K1, MAP3K20, MAP4, MAP4K1, MAP4K3, MAP4K5, MAPK1, MAPK1IP1L, MAPK9, MAPKAP1, MAPKAPK3, MARCHF11, MASTL, MBIP, MBNL3, MBOAT1, MBTD1, MCC, MCFD2, MCM5, MCM8, MCPH1, MCRS1, MCTP1, MCU, MDGA1, MDM4, ME1, MECP2, MED18, MED19, MED23, MED25, MED26, MED29, MED31, MED4, MED9, MEDAG, MEGF10, MEST, METTL13, METTL14, METTL18, METTL22, METTL3, METTL6, METTL8, MFF, MFN2, MFSD1, MGA, MGAT4A, MGAT4B, MGAT5, MGP, MICAL1, MICU1, MID1, MID1IP1, MIER2, MIER3, MIMS2, MIOS, MIP, MIS12, MKKS, MKLN1, MKRN1, MKRN2, MLF1, MLN, MMAA, MMACHC, MND1, MNS1, MOB1A, MOB1B, MOB4, MORN2, MOV10, MPDZ, MPHOSPH6, MPLKIP, MPV17L2, MRAP2, MRE11, MRGPRX2, MRPL1, MRPL10, MRPL14, MRPL16, MRPL17, MRPL19, MRPL22, MRPL3, MRPL33, MRPL35, MRPL38, MRPL41, MRPL42, MRPL43, MRPL46, MRPL47, MRPL48, MRPL52, MRPL57, MRPL58, MRPS15, MRPS2, MRPS22, MRPS27, MRPS28, MRPS35, MRPS5, MRPS9, MRRF, MRS2, MSANTD3, MSH6, MSI1, MSMO1, MSN, MSRB2, MSX2, MT3, MTERF3, MTERF4, MTFMT, MTG1, MTHFD1L, MTHFD2, MTHFSD, MTIF2, MTM1, MTMR1, MTMR10, MTMR14, MTMR3, MTMR6, MTMR7, MTO1, MTRR, MUTYH, MXD1, MYC, MYCBP2, MYD88, MYF5, MYH10, MYH2, MYH8, MYL12B, MYL6, MYL6B, MYO6, MYOF, MYOM1, MZB1, NAA11, NAA60, NAAA, NAB1, NADK, NADK2, NAE1, NAGK, NAIF1, NANOG, NAP1L4, NAV3, NBR1, NCAPD2, NCAPG2, NCAPH, NCBP2, NCF2, NCKIPSD, NCOA4, NCR3LG1, NCSTN, NDEL1, NDRG3, NDUFA12, NDUFA5, NDUFA7, NDUFA9, NDUFAF6, NDUFAF7, NDUFB2, NDUFB3, NDUFB5, NDUFB6, NDUFC1, NDUFS2, NDUFS4, NDUFS8, NECAP1, NEGR1, NEIL1, NEK3, NEK9, NELL2, NENF, NES, NETO1, NFIB, NFKB1, NFKB2, NFKBIA, NFKBIB, NFKBIE, NFU1, NFXL1, NFYA, NHERF1, NHS, NIPA2, NIPAL1, NIPSNAP3A, NKAIN2, NKAPL, NKD1, NKIRAS2, NKX2-2, NLRP5, NLRP9, NME7, NNT, NOAZFP, NOL11, NOL12, NOL4, NOL6, NOL8, NOP16, NOP58, NOS1AP, NOS2, NOSTRIN, NPAS2, NPC1, NPHS2, NPR2, NPRL2, NQO1, NQO2, NR1I2, NR2F2, NR4A1, NRBF2, NRBP1, NRF1, NRIP3, NSFL1C, NSG1, NSMCE1, NSMCE2, NSMCE4A, NSUN5, NSUN6, NT5C3B, NT5DC1, NT5E, NUAK2, NUBPL, NUCKS1, NUDT11, NUDT12, NUDT16, NUDT22, NUDT9, NUMA1, NUP155, NUP188, NUP37, NUP42, NXN, NXT1, OBI1, OCEL1, OCRL, ODF2L, ODF4, OGA, OGDH, OGDHL, OGFR, OIP5, OLFML1, OMA1, OPA1, ORAI1, ORC2, ORC4, ORC6, ORMDL3, OSBPL11, OSBPL3, OSGEPL1, OSTF1, OTUD4, OTUD7B, OVOL1, OXA1L, OXSM, P2RX1, P4HA1, P4HA3, PACC1, PACRGL, PACSIN2, PAFAH1B2, PAFAH2, PAK3, PALB2, PALM2AKAP2, PAN2, PANX1, PAQR7, PARK7, PARP1, PARP11, PARP14, PARVG, PATJ, PATL1, PATZ1, PAXBP1, PBK, PBRM1, PBXIP1, PCBD1, PCCA, PCCB, PCDH10, PCDH8, PCDHGC3, PCED1A, PCGF5, PCP4, PCYT1B, PDCD10, PDCL2, PDE12, PDE6A, PDE6C, PDGFRA, PDHX, PDIA3, PDIA5, PDPN, PDSS1, PDSS2, PDXDC1, PDZD8, PEX11A, PEX14, PEX19, PEX2, PEX3, PEX5, PEX5L, PEX7, PFDN4, PFKFB2, PFKFB3, PFN1, PGAM5, PGGT1B, PGM2, PGM2L1, PHACTR3, PHC2, PHF1, PHF5A, PHLDB1, PHLPP2, PHPT1, PI4K2B, PICK1, PIGM, PIGP, PIGS, PIGW, PIH1D1, PIH1D2, PIK3C3, PIK3CB, PIK3R1, PIM2, PIN1, PIP4K2B, PIP4P1, PIP5K1A, PIP5K1C, PIR, PITPNA, PITX2, PJA2, PKIG, PKM, PKN2, PLA2G4A, PLA2G4D, PLAAT1, PLAAT3, PLCG1, PLCL2, PLEK2, PLEKHA1, PLEKHA3, PLEKHA8, PLEKHG3, PLEKHH3, PLEKHJ1, PLEKHM3, PLEKHO1, PLPBP, PLPP1, PLPP2, PLPPR1, PLS1, PLS3, PLXDC2, PMPCB, PMS1, PNOC, PNP, PNPLA6, PNPO, PNRC2, POC5, POGLUT2, POLA1, POLA2, POLD1, POLI, POLL, POLR1B, POLR1C, POLR2C, POLR2D, POLR2F, POLR2I, POLR2M, POLR3C, POLR3F, PON2, POR, PORCN, PPAT, PPCS, PPIL1, PPIP5K1, PPM1B, PPM1H, PPM1K, PPM1L, PPP1R13L, PPP1R1A, PPP1R1B, PPP1R21, PPP1R3F, PPP2CB, PPP2R2B, PPP2R3C, PPP3CB, PPP3CC, PPP3R1, PPP4R3A, PPRC1, PPT1, PPTC7, PQBP1, PRDM1, PRDM14, PRDM6, PRDX3, PRDX5, PRDX6, PREP, PRICKLE1, PRIM2, PRIMPOL, PRKAA2, PRKACA, PRKCE, PRKCH, PRKCI, PRKDC, PRKG1, PRKG2, PRKN, PRMT2, PRMT7, PRNP, PRP4K, PRPF3, PRPF31, PRPS1, PRPS2, PRR5, PRRC1, PRRG2, PRRG4, PRSS23, PRXL2A, PSAT1, PSMA1, PSMA4, PSMB6, PSMB7, PSMC3IP, PSMD10, PSMD12, PSMD3, PSMD5, PSMD6, PSME4, PSMG1, PSMG2, PSPH, PSTK, PSTPIP1, PSTPIP2, PTBP2, PTCD3, PTGER4, PTGFR, PTGR2, PTGS2, PTMS, PTN, PTPN18, PTPN3, PTPN5, PTPRB, PTPRF, PTPRK, PTPRR, PTRH2, PTTG1IP, PUM1, PURB, PUS7, PUS7L, PXMP4, PYCR2, PYM1, PYURF, QDPR, QTRT2, RAB26, RAB27B, RAB28, RAB31, RAB32, RAB3C, RAB3GAP1, RAB3IP, RAB6B, RAB7B, RABGEF1, RAC3, RACK1, RAD1, RAD23A, RAD51B, RAD52, RAD54B, RAD9A, RAF1, RALGPS2, RALYL, RANBP2, RAP1A, RAPGEF4, RARG, RARRES1, RARS2, RASA1, RASD2, RASGEF1A, RASGEF1B, RASGRP2, RB1, RBAK, RBFOX1, RBM46, RBMX, RBMX2, RBP4, RCBTB1, RCC1, RCHY1, RCN2, RCOR2, RCSD1, RDH12, RDH14, RECQL, REEP2, REL, RESF1, RFC3, RFX5, RGL1, RGS10, RGS3, RHBDL2, RHEBL1, RHOG, RHPN2, RIC3, RIIAD1, RILPL1, RILPL2, RIOK2, RIOX2, RIPK1, RLIM, RMDN1, RMDN3, RMI2, RNASEH1, RNASEH2A, RNASEH2C, RND2, RND3, RNF11, RNF115, RNF121, RNF122, RNF123, RNF128, RNF130, RNF138, RNF144B, RNF166, RNF167, RNF170, RNF181, RNF185, RNF214, RNF43, RNF44, RNF7, ROBO1, RPA1, RPA2, RPAIN, RPAP1, RPAP2, RPE, RPF2, RPH3AL, RPL10A, RPL12, RPL13A, RPL14, RPL18, RPL26, RPL36AL, RPL37, RPL38, RPL6, RPL7L1, RPRD1A, RPRD1B, RPS19, RPS19BP1, RPS27, RPS29, RPS4Y1, RPS6KA3, RPS6KC1, RPS9, RPTOR, RRAGD, RRP1, RRP8, RSPO3, RSRP1, RTCB, RTEL1, RTKN2, RTN2, RTN4, RTN4IP1, RUFY2, RUFY3, RUMY1, RUNDC1, RUNDC3B, RWDD1, RWDD2A, RWDD3, RXRA, S100A10, S100B, SAMD12, SAR1B, SARAF, SARS2, SASS6, SCCPDH, SCFD1, SCG3, SCG5, SCLY, SCMH1, SCML2, SCO1, SCP2, SDCBP, SDF2, SDF2L1, SDHAF2, SDHAF3, SDR42E1, SDS, SDSL, SEC14L1, SEC16B, SEC22A, SEC22B, SELENOS, SEMA4A, SEPTIN4, SEPTIN8, SERGEF, SERINC3, SERP2, SERTAD1, SESN2, SESTD1, SETDB2, SF3A2, SF3B3, SFRP1, SFT2D1, SFXN1, SFXN4, SGCB, SGCE, SGPL1, SGSH, SH2B1, SH3GL2, SH3GLB2, SHISA2, SHOX2, SHROOM3, SIAE, SIGMAR1, SIPA1L2, SIRT1, SKAP2, SKIC8, SKIL, SLA2, SLC10A7, SLC11A2, SLC16A13, SLC17A5, SLC18A2, SLC1A1, SLC20A1, SLC22A5, SLC23A2, SLC24A2, SLC25A14, SLC25A15, SLC25A17, SLC25A25, SLC25A3, SLC25A31, SLC25A51, SLC27A1, SLC31A2, SLC33A1, SLC35A1, SLC35A3, SLC35A5, SLC35B1, SLC35B2, SLC35D1, SLC35F5, SLC35G1, SLC38A8, SLC38A9, SLC39A1, SLC39A12, SLC39A14, SLC39A7, SLC3A2, SLC40A1, SLC41A2, SLC44A3, SLC46A1, SLC49A4, SLC4A4, SLC5A6, SLC68A1, SLC6A20, SLC71A1, SLC8B1, SLC9A1, SLC9A9, SLC9B1, SLC9D1, SLX9, SMAD1, SMAD3, SMARCA1, SMARCD1, SMARCD2, SMCHD1, SMDT1, SMG5, SMG6, SMIM12, SMIM14, SMIM8, SMN2, SMYD2, SMYD3, SNAI1, SNAPC1, SNAPC3, SNAPC5, SNCA, SNRNP40, SNRNP70, SNRPB, SNTA1, SNX11, SNX15, SNX19, SNX2, SNX22, SNX24, SNX27, SNX29, SNX3, SNX30, SNX4, SNX5, SOCS2, SOCS4, SOCS7, SOD2, SORBS1, SORCS1, SORCS3, SOX2, SOX30, SOX5, SPAST, SPATA20, SPATA22, SPATA24, SPATA2L, SPCS1, SPCS3, SPDYA, SPESP1, SPIN1, SPINK2, SPINK5, SPIRE2, SPON1, SPR, SPRY1, SPRY2, SQSTM1, SRF, SRI, SRSF6, SRSF9, SSX2IP, ST3GAL6, ST7L, STAM2, STAP2, STAR, STAT1, STC1, STIM1, STIMATE, STK16, STK25, STK3, STK33, STK39, STMN1, STRAP, STRN3, STX17, STX18, STX6, STX8, STXBP4, STXBP5, STXBP5L, STXBP6, SUGP1, SULF2, SUMF1, SUMO3, SUN2, SUPT3H, SUPT7L, SUPV3L1, SURF4, SUV39H2, SYN3, SYNJ2BP, SYNM, SYNRG, SYT11, SYT4, SYTL4, TAB1, TAF11, TAF13, TAF1D, TAF6, TAFA1, TANK, TAOK2, TAOK3, TBC1D14, TBC1D19, TBC1D2, TBC1D20, TBC1D7, TBC1D9B, TBCA, TBCD, TBCEL, TBK1, TBL2, TBX18, TCEA1, TCHP, TCIRG1, TDP2, TDRD7, TDRKH, TEFM, TEK, TERF2, TEX261, TEX30, TEX9, TFAM, TFAP2B, TFAP2C, TFB1M, TFCP2, TFDP1, TFDP2, TGFBRAP1, TGS1, THBS4, THEM4, THOP1, THTPA, THUMPD3, TIFA, TIGAR, TIMD4, TIMELESS, TIMM10, TIMM10B, TIMM17B, TIMM22, TIMM9, TIMMDC1, TIPE1, TIPRL, TJAP1, TJP2, TKT, TLE1, TLE3, TLNRD1, TLR2, TM9SF1, TM9SF2, TMA16, TMCC1, TMCC2, TMED3, TMED5, TMEFF1, TMEM100, TMEM101, TMEM106B, TMEM115, TMEM126A, TMEM127, TMEM128, TMEM131L, TMEM147, TMEM150A, TMEM161A, TMEM163, TMEM167B, TMEM168, TMEM184B, TMEM186, TMEM196, TMEM198, TMEM219, TMEM223, TMEM230, TMEM242, TMEM266, TMEM35A, TMEM38B, TMEM39A, TMEM41A, TMEM41B, TMEM42, TMEM45A, TMEM50A, TMEM50B, TMEM59, TMEM86A, TMIGD1, TMUB2, TMX1, TMX3, TMX4, TNFSF12, TNFSF8, TNIP1, TNK2, TNPO3, TOB1, TOB2, TOMM5, TOR1AIP1, TOR2A, TP53I3, TP63, TPI1, TPMT, TPPP3, TRAF4, TRAIP, TRAP1, TRAPPC10, TRAPPC11, TRAPPC13, TRAPPC3, TRAPPC9, TRAT1, TRIM13, TRIM21, TRIM23, TRIM25, TRIM27, TRIM3, TRIM32, TRIM37, TRIM52, TRIM59, TRIP4, TRMT10B, TRMT11, TRPC6, TRPM7, TRPS1, TRPV6, TSC22D1, TSEN15, TSEN54, TSFM, TSG101, TSKU, TSPAN13, TSPAN14, TSPAN33, TSPYL4, TSR3, TSTD3P, TTC14, TTC21B, TTC27, TTC32, TTC4, TTF2, TTK, TTL, TTLL4, TTYH1, TUBA4A, TUBB6, TUBE1, TUBGCP3, TUBGCP4, TUBGCP5, TUFT1, TUG1, TUT4, TWIST1, TXN2, TXNDC5, TXNIP, TXNL4A, TXNRD1, TYW2, TYW3, UACA, UBA3, UBA5, UBALD1, UBASH3A, UBASH3B, UBE2D1, UBE2D4, UBE2G2, UBE2L6, UBE2M, UBE2S, UBE3A, UBE3D, UBL4A, UBTD2, UBXN1, UBXN4, UCHL1, UCHL5, UCK2, UCP3, UEVLD, UFL1, UIMC1, ULK3, UMPS, UNC50, UNC5D, UNC93B1, UPP2, UQCC1, UQCC2, UQCC3, UQCR10, UQCRFS1, URB1, UROS, USO1, USP13, USP15, USP3, USP38, USP4, USP44, UTP18, UTP4, UTP6, UXS1, UXT, VANGL1, VAPB, VAT1, VCAN, VDAC3, VIPAS39, VKORC1, VMA22, VMP1, VPS11, VPS16, VPS25, VPS26A, VPS26B, VPS33A, VPS39, VPS45, VPS50, VRK2, VRK3, VSIG1, VTI1B, VWF, WBP4, WDFY2, WDPCP, WDR19, WDR41, WDR48, WDR54, WDR55, WDR6, WDR70, WDR74, WDR77, WDR83, WDR89, WDR91, WDTC1, WFIKKN2, WHR1, WIF1, WLS, WNT2B, WRAP53, WTIP, XAB2, XKRX, XPA, XRCC2, XRCC3, XRCC4, XRN1, XXYLT1, YARS1, YIPF6, YPEL3, YPEL4, YTHDF1, YTHDF2, ZAR1, ZBED5, ZBED8, ZBTB11, ZBTB40, ZBTB6, ZBTB9, ZC3H4, ZC4H2, ZCCHC10, ZCCHC4, ZCCHC7, ZDHHC13, ZDHHC17, ZDHHC21, ZFAND2B, ZFAND3, ZFYVE26, ZFYVE27, ZHX2, ZIM2, ZKSCAN8, ZMAT3, ZMAT4, ZMAT5, ZMPSTE24, ZMYM1, ZMYM2, ZMYM3, ZNF133, ZNF135, ZNF148, ZNF181, ZNF184, ZNF197, ZNF2, ZNF22, ZNF266, ZNF277, ZNF296, ZNF3, ZNF326, ZNF329, ZNF33B, ZNF34, ZNF341, ZNF345, ZNF35, ZNF384, ZNF394, ZNF395, ZNF397, ZNF408, ZNF419, ZNF438, ZNF445, ZNF451, ZNF512, ZNF548, ZNF570, ZNF576, ZNF621, ZNF638, ZNF652, ZNF689, ZNF692, ZNF705A, ZNF713, ZNF746, ZNF75A, ZNF774, ZNF879, ZNRD2, ZNRF1, ZPR1, ZSCAN12, ZSCAN26, ZSCAN31, ZSWIM7, ZSWIM8, ZW10, ZWILCH
Column: 41598_2018_22248_MOESM3_ESM.xlsx-deg_table-Gene
Caption: cells, and 2,494 differentially abundant transcripts (DAT; p < 0.01) were identified (Supplementary Table **S2**)  Supplementary Table S2

Genes (19): ADAMTS1, C3, CNR2, CRABP1, DDX3Y, DPPA4, FOLR1, GFRA3, GLYAT, LRRC14, MAGEH1, NANOG, NRBP2, OVOL2, PCDH10, PTGDR, SH2D3A, SLC2A5, TLNRD1
Column: 41598_2018_22248_MOESM7_ESM.xlsx-Sheet1-Cell_Name
Caption: (Supplementary Fig. S7) and blastomeres of individual embryos showed different transcript abundances (Supplementary Table **S6**)  Supplementary Table S6

Genes (8): CDX2, FOSL1, KLF4, MYC, NANOG, PCDH10, SALL1, SALL4
Column: 41598_2018_22248_MOESM8_ESM.xlsx-Sheet1-Cell_Name
Caption: 5. A detailed list of the transcript abundance levels is provided in Supplementary Table **S7**  Supplementary Table S7

Genes (96): AMIGO2, AMT, ARFGAP3, ARHGAP1, ATF7IP, C1D, CAD, CCDC126, CCT4, CDK1, CDKN2C, COG2, CXADR, DCPH1, DESI2, DLD, DPP4, EIF3D, EIF6, ELOB, EXOSC1, F3, FAM89A, FOLR1, GART, H2BC5, HAX1, IL18, IMP3, IPMK, ISG20L2, ITM2B, KLF3, KLF5, LARP4, LRRC40, LSM8, MANF, MBIP, MED31, MRPL17, MTHFD1L, NAA11, NANOG, NCBP2, NDUFB2, NDUFB3, NETO1, NKAPL, NOL6, NOP16, PARP14, PDCD10, PHF5A, PIP5K1A, PLEKHJ1, PPAT, PPIL1, PRPS1, PSMA1, PYCR2, RACK1, RHEBL1, RNF11, RPL26, RPL36AL, RPL37, RPL38, RPS19, RPS27, RPS29, RPS4Y1, RPS9, RUFY2, SCO1, SLC27A1, SLC33A1, SLX9, SNRPB, SYT11, TAF11, TIGAR, TIMM10B, TMEM128, TMEM41B, TPMT, TSC22D1, TSEN54, TTC14, TYW3, UCHL1, UQCRFS1, XRCC2, ZBTB9, ZNF75A, ZNRF1
Column: 41598_2018_22248_MOESM4_ESM.xlsx-SuppData_Table3-Unnamed_0
Caption: as cluster specific gene. Cluster K6 showed no statistically significant marker genes (Supplementary Table **S3**)  Supplementary Table S3

Paper: PMC5840315
